Paper: PMC7649975 (part 2 of 4)
Source: Rummagene, which extracts columns of genes from supplementary tables. Genes are given as human symbols even where the study used another organism, and not in the table's order.

Column: mmc6.xlsx-Mast_cells-Unnamed_0
Caption: Table E5
Genes (486): AAK1, ABRACL, ACAP1, ACTG1, ACTR2, AKAP12, ALOX5AP, ANKRD12, ANXA1, ANXA11, AP2S1, ARGLU1, ARHGDIB, ARL6IP4, ARLN, ARPC2, ARPC3, ARPC4, ATP10D, ATP5F1A, ATP5F1C, ATP5F1D, ATP5F1E, ATP5IF1, ATP5MC3, ATP5MF, ATP5MG, ATP5MK, ATP5PB, ATP5PO, ATP6V1F, BHLHE40, BIN2, BLOC1S1, BRK1, BTF3, BTG2, C9orf78, CALM3, CAP1, CAPG, CAPNS1, CAPZA1, CAPZB, CCDC85B, CCL5, CCND3, CCNL1, CD164, CD2, CD27, CD37, CD3D, CD3E, CD3G, CD44, CD47, CD52, CD53, CD63, CD69, CD7, CD74, CD9, CD99, CDC42, CDC42SE1, CDC42SE2, CELF2, CFD, CIRBP, CLC, CLEC2D, CLIC1, CMPK1, CMTM6, CNBP, COMMD6, COPS9, CORO1A, COX4I1, COX6A1, COX7A2, COX7B, COX8A, COXFA4, CPA3, CSF2RB, CSTB, CTSD, CTSS, CUTA, CXCL8, CXCR4, CYBA, CYCS, CYLD, DAD1, DAZAP2, DDX17, DDX3X, DDX5, DDX6, DRAP1, DUSP1, DUSP6, EDF1, EEF1A1, EEF1B2, EEF2, EIF1, EIF1AX, EIF2S3, EIF3E, EIF3F, EIF3G, EIF3H, EIF3K, EIF3L, EIF3M, EIF4A2, EIF4G2, EIF5A, ELOB, EMP3, ERH, ERP29, EVI2B, EVL, FBL, FCER1A, FCER1G, FKBP8, FOS, FOSB, FOXP1, FTH1, FTL, FUS, FXYD5, FYB1, GABARAPL2, GAPDH, GATA2, GCSAML, GIMAP4, GIMAP7, GLUL, GMFG, GNAI2, GNG2, GNG5, GPBP1, GPSM3, GPX4, GSTK1, GSTP1, GTF3A, GYPC, H2AZ1, H3-3B, HCLS1, HCST, HDC, HIGD2A, HLA-C, HLA-DPB1, HLA-DRA, HLA-E, HMGB1, HMGB2, HMGN1, HMGN2, HMGN3, HNRNPA0, HNRNPA1, HNRNPA2B1, HNRNPA3, HNRNPDL, HNRNPH1, HNRNPK, HSD17B11, HSP90B1, HSPA8, HSPE1, ID2, IER2, IFITM1, IFITM2, IL2RG, IL32, IL7R, IRF2BP2, ISCU, ISG20, ITGB2, ITM2B, JAK1, JUNB, JUND, KLF2, KLF6, KMT2E, KRTCAP2, LAMTOR4, LAPTM5, LCK, LCP1, LDHA, LDHB, LEPROTL1, LGALS1, LIMD2, LRRFIP1, LSM5, LSM7, LTB, LY6E, LYZ, MBNL1, MCL1, METTL9, MIF, MRPS21, MS4A2, MS4A3, MSN, MT-ATP6, MT-CO1, MT-ND3, MT-ND4L, MTDH, MXD1, MYL12A, MYL12B, MYL6, MZT2B, NACA, NAMPT, NAP1L1, NCF1, NCOR2, NDUFA11, NDUFA2, NDUFA3, NDUFB11, NDUFB2, NDUFB8, NDUFS5, NDUFS6, NEDD8, NFKBIA, NKG7, NOP10, NOP53, NOSIP, NPM1, NSA2, OAZ1, OST4, PA2G4, PABPC1, PARK7, PCBP1, PCBP2, PDCD4, PDIA3, PEBP1, PET100, PGD, PGK1, PIM1, PKM, PLAAT4, PLAC8, PNISR, PNRC1, POLR2L, POMP, PPDPF, PPIA, PPIB, PPP1R2, PPP2R5C, PRDX2, PRDX5, PRELID1, PRMT2, PRNP, PRPF38B, PRRC2C, PSAP, PSMA1, PSMB1, PSMB8, PSMB9, PTP4A2, PTPRC, PYURF, RAB31, RABAC1, RAC1, RAC2, RACK1, RAN, RAP1B, RBM3, RBM39, RBX1, RCSD1, RFLNB, RGS10, RGS2, RHOA, RNASET2, RNF213, ROMO1, RPL10, RPL10A, RPL11, RPL12, RPL13, RPL13A, RPL14, RPL15, RPL17, RPL18, RPL18A, RPL19, RPL21, RPL22, RPL23, RPL23A, RPL24, RPL26, RPL27, RPL27A, RPL28, RPL29, RPL3, RPL30, RPL31, RPL32, RPL35, RPL35A, RPL36, RPL36A, RPL37, RPL37A, RPL38, RPL4, RPL41, RPL5, RPL6, RPL7, RPL7A, RPL8, RPL9, RPLP0, RPS10, RPS12, RPS13, RPS14, RPS15A, RPS16, RPS17, RPS18, RPS19, RPS2, RPS21, RPS23, RPS24, RPS25, RPS26, RPS27A, RPS28, RPS29, RPS3, RPS3A, RPS4X, RPS5, RPS6, RPS7, RPS8, RPS9, RPSA, RSL1D1, RSL24D1, RTRAF, RUNX1, S100A10, S100A6, S100A8, S100A9, SAMSN1, SAP18, SARAF, SAT1, SCAF11, SELENOF, SELENOH, SELENOT, SEM1, SEPTIN7, SET, SF1, SF3B2, SH3BGRL, SLC25A3, SLC25A5, SLC25A6, SMDT1, SNRPD2, SNRPG, SNU13, SOD1, SON, SORL1, SPCS2, SRGN, SRP9, SRSF2, SRSF7, SSBP1, SSR2, SSR4, SSU72, ST13, STK17B, STMP1, SUB1, SUMO1, TBC1D10C, TBCA, TKT, TLE5, TMA7, TMBIM6, TMED2, TMEM123, TMEM154, TMEM164, TMEM230, TMEM258, TMSB10, TMSB4X, TMX4, TNFAIP3, TOMM7, TPI1, TPT1, TRAF3IP3, TRAPPC1, TRIR, TRMT112, TSC22D3, TSPO, TSTD1, TUBA1B, TUBB, TYROBP, UBB, UBE2D2, UBE2I, UBL5, UBXN1, UCP2, UFC1, UGP2, UQCR10, UQCR11, UQCRH, UQCRQ, UXT, VAMP2, VAMP8, VIM, VPS28, VSIR, WDR83OS, WIPF1, YBX1, YWHAZ, ZFP36, ZFP36L1, ZFP36L2

Column: mmc7.xlsx-Pro_Pre_B_cells-Unnamed_0
Caption: Table E6
Genes (709): ABHD15, ABRACL, ACADVL, ACSM3, ACTR2, ADISSP, AEBP1, AFF3, AIF1, AKR1C3, AMD1, ANAPC11, ANAPC16, ANP32B, ANP32E, AP2S1, AP3S1, APBB1IP, APLP2, APRT, ARGLU1, ARID1B, ARID4B, ARL2, ARL6IP5, ARLN, ARPC1B, ARPC3, ARPC5, ARPP21, ATF4, ATG3, ATOX1, ATP5F1C, ATP5IF1, ATP5MC1, ATP5ME, ATP5MJ, ATP6V0B, ATP6V1F, ATP6V1G1, ATP8A1, B2M, BACH2, BAG1, BANF1, BAX, BAZ2A, BBLN, BCL7A, BEX3, BLVRB, BPTF, BRD4, BRK1, BSG, BTG1, BTG2, BTK, BZW1, BZW2, C11orf58, C12orf57, C1QBP, CACYBP, CALHM6, CALM1, CALM3, CALR, CAT, CBX5, CCDC112, CCDC12, CCDC191, CCDC69, CCND3, CCNDBP1, CCNI, CCNL1, CCT2, CCT4, CD164, CD19, CD24, CD37, CD38, CD52, CD53, CD63, CD69, CD72, CD74, CD79A, CD79B, CD81, CD9, CD99, CDC25B, CDC40, CDC42SE2, CDK13, CDK4, CDKN2D, CFAP73, CHCHD2, CHD9, CHLSN, CHMP1B, CHMP4A, CHST12, CIB1, CIRBP, CKLF, CKS1B, CKS2, CLEC2D, CMTM6, CMTM7, CMTM8, CNBP, CNOT7, COMT, COPS3, COX14, COX5A, COX6A1, COX6C, COX7B, COX8A, CSDE1, CXCR4, CXXC5, CYB5R4, CYBC1, CYRIB, DAZAP1, DBI, DBNL, DCK, DCXR, DDAH2, DDT, DDX18, DDX3X, DDX46, DDX5, DDX54, DEK, DNAJC7, DNAJC9, DNMT1, DSTN, DUT, EBF1, EBPL, ECH1, EEF1B2, EEF1E1, EEF2, EIF1, EIF1AX, EIF1B, EIF2S3, EIF3A, EIF3D, EIF3F, EIF3H, EIF3J, EIF4A1, EIF4A2, EIF4EBP1, EIF4G2, ELF1, EMP3, ENO1, EPC1, ERGIC3, ERP29, ETFA, ETFB, EVL, EZR, FABP5, FAU, FBL, FCRLA, FOXP1, FTH1, FTL, GABARAPL2, GADD45GIP1, GAPDH, GGCT, GLO1, GLUL, GMFG, GNAS, GNG7, GPBP1, GPSM3, GPX4, GRHPR, GSTO1, GSTP1, GTF2I, GTF3A, GYPC, H1-10, H1-2, H2AC6, H2AZ1, H3-3A, H3-3B, H4C3, HBA1, HBB, HCK, HCLS1, HCST, HDGF, HERPUD1, HINT1, HLA-A, HLA-B, HLA-C, HLA-DMA, HLA-DMB, HLA-DPA1, HLA-DPB1, HLA-DQB1, HLA-DRA, HLA-DRB1, HLA-DRB5, HLA-E, HMGA1, HMGB1, HMGB2, HMGB3, HMGN1, HMGN2, HNRNPA0, HNRNPA1, HNRNPAB, HNRNPDL, HNRNPF, HNRNPR, HPRT1, HSBP1, HSP90AA1, HSP90AB1, HSP90B1, HSPA5, HSPA9, HSPB1, HSPD1, HSPE1, IDH2, IFT25, IGFBP7, IGLL1, IGLL5, IKZF1, ILF2, ILF3, IMPDH2, INPP5D, IRF1, IRF2BP2, IRF4, ISG20, JAK1, JPT1, JUNB, JUND, KHDRBS1, KMT2E, KRT10, LAGE3, LAMTOR5, LAPTM4A, LAPTM5, LAT2, LCP1, LDHA, LDHB, LDLRAD4, LGALS9, LHPP, LIMD2, LMAN2, LSM3, LSM4, LSM5, LSM6, LSM8, LSP1, LYL1, LYN, LYZ, MACROH2A1, MAD2L1, MAF1, MAGOH, MAP1LC3B, MAP2K3, MARCKSL1, MBD4, MCM3, MCM7, MCUB, MDH2, MDM4, MEAF6, METAP2, MGST3, MICOS13, MID1IP1, MIF, MIS18BP1, MME, MPC2, MPO, MRPL12, MRPL14, MRPL18, MRPL22, MRPL3, MRPL42, MRPL51, MRPL57, MRPS16, MRPS33, MSI2, MT-CO3, MT-ND1, MT2A, MTPN, MYC, MYO1C, MZB1, MZT2A, MZT2B, N4BP2L2, NAA38, NCF1, NCOA4, NCOR1, NDUFA2, NDUFA6, NDUFAB1, NDUFB11, NDUFB2, NDUFB3, NDUFB9, NDUFC1, NDUFS5, NDUFS6, NEIL1, NENF, NFKBIA, NGLY1, NHP2, NIBAN3, NME1, NME4, NOP53, NPM1, NSMCE1, NSUN5, NUCB2, NUCKS1, NUCLEOLIN, NUDT1, OCIAD1, ODC1, OFD1, ORAI2, OST4, P4HB, PA2G4, PABPC1, PABPC4, PAICS, PAIP2, PAK2, PAPOLA, PARP1, PAX5, PCDH9, PCLAF, PCNA, PDCD6, PDIA6, PDLIM1, PFN1, PHACTR1, PHB1, PHF14, PHPT1, PLAC8, PLEKHA2, PNISR, PNRC1, POLD2, POLE4, POLR1D, POLR2E, POLR2G, POLR2I, POLR2J, POLR2L, POU2AF1, PPA1, PPA2, PPDPF, PPIA, PPP1CA, PPP1R14A, PPP1R2, PPP4C, PRDX1, PRDX2, PRDX3, PRDX6, PRKCB, PRKDC, PRPF38B, PRRC2C, PRSS57, PSMA2, PSMA4, PSMB2, PSMB3, PSMB7, PSMB8, PSMB9, PSMC5, PTGES3, PTMA, PTPN6, PTPRC, PTPRE, PTTG1, QRSL1, RAB11A, RAB7A, RABAC1, RAD23A, RALBP1, RAN, RANBP1, RAP1B, RBBP7, RBM17, RBM39, RBM8A, RBX1, RCN2, RCSD1, REPIN1, REXO2, RGS10, RGS19, RGS2, RHOH, RIPOR2, RNASEH2B, RNF13, RNF7, RNGTT, RNH1, ROCK1, RPA3, RPL12, RPL13, RPL14, RPL18A, RPL21, RPL22L1, RPL23, RPL24, RPL27A, RPL29, RPL3, RPL31, RPL32, RPL34, RPL35, RPL36, RPL36A, RPL37A, RPL38, RPL39, RPL4, RPL41, RPL7, RPL7A, RPL8, RPL9, RPLP0, RPLP1, RPS12, RPS14, RPS15, RPS17, RPS18, RPS2, RPS20, RPS21, RPS23, RPS24, RPS25, RPS29, RPS3, RPS3A, RPS4X, RPS5, RPS6, RPS8, RPS9, RPSA, RRP7A, RSL1D1, RSL24D1, RSRP1, RTF1, RTN3, RTN4, RUBCNL, RUVBL2, RWDD1, S100A4, S100A6, S1PR4, SAP18, SCAF11, SCAND1, SCCPDH, SEC61G, SEC62, SELENOF, SELENOT, SEPTIN6, SEPTIN7, SEPTIN9, SERF2, SERPINB1, SF1, SF3B1, SFPQ, SIVA1, SKP1, SLBP, SLC25A39, SLC25A6, SLIRP, SLTM, SMARCB1, SMC2, SMC3, SMC4, SMDT1, SMIM26, SMS, SNRPB, SNRPB2, SNRPD1, SNRPD2, SNRPE, SNRPF, SNRPG, SNX17, SNX2, SOD1, SON, SOX4, SP110, SPCS2, SPI1, SPIB, SPINT2, SRGN, SRP14, SRP9, SRRM1, SRSF10, SRSF2, SRSF5, SSB, SSBP1, SSBP2, SSR3, STIM2, STRBP, STX7, STXBP2, SUMO3, SUPT16H, SVIP, SYF2, SYK, SYNGR1, SYVN1, TAF7, TAF9, TALDO1, TAX1BP1, TAX1BP3, TBC1D10C, TCF25, TCF3, TCF4, TCL1A, TFDP1, TFDP2, THOC2, THRAP3, TIFA, TLE4, TLE5, TLN1, TMED10, TMEM123, TMEM14B, TMEM14C, TMEM165, TMEM230, TMEM243, TMEM256, TMEM258, TMEM263, TMEM59, TMSB10, TMSB4X, TNRC6B, TOMM22, TOP1, TPGS2, TPI1, TPM3, TRA2B, TRABD, TRAM1, TRIM38, TRIR, TSC22D1, TSPAN13, TTC3, TUBA1A, TUBA1B, TUBB, TUBB4B, TUFM, TXN, TXN2, TXNIP, TYMS, U2SURP, UBA2, UBB, UBC, UBE2A, UBE2D2, UBE2E1, UBE2I, UBE2J1, UBE3A, UBL5, UBXN1, UCP2, UGP2, UQCC2, UQCR11, UQCRC2, UQCRH, UQCRQ, UROD, UROS, USP15, VAMP2, VAMP8, VDAC1, VDAC3, VOPP1, VPREB1, VPREB3, VPS29, WASF1, WASF2, WTAP, XBP1, XRN2, YBX1, YBX3, YPEL3, YPEL5, YTHDF2, YWHAB, YWHAE, YWHAH, YWHAZ, ZCCHC10, ZCCHC7, ZCRB1, ZEB2, ZFP36, ZFP36L2, ZNF428, ZNF706

Column: mmc7.xlsx-Erythroid-Unnamed_0
Caption: Table E6
Genes (1015): ACADM, ACADVL, ACTG1, ACTR2, ADD2, ADISSP, AHSP, AIF1, AK6, AKR1A1, AKR1C3, ALAS2, ALDH1A1, ALG5, ALKBH7, ANAPC11, ANK1, ANKRD12, ANP32B, ANP32E, AP1S2, AP2A1, AP2B1, AP2S1, APEH, APOBEC3C, APOC1, APRT, ARGLU1, ARHGDIB, ARID1B, ARL2, ARL6IP5, ARL6IP6, ARLN, ARPC1A, ARPC1B, ARPC2, ARPC3, ARPC5, ARV1, ATG3, ATIC, ATP1A1, ATP1B3, ATP5F1A, ATP5F1B, ATP5IF1, ATP5MC1, ATP5MC3, ATP5ME, ATP5MF, ATP5PB, ATP5PD, ATP6V0E1, ATP6V1G1, ATPAF1, ATRX, B2M, BAX, BCAP31, BCCIP, BCL2L12, BCL7A, BID, BIRC5, BLVRA, BLVRB, BNIP2, BOLA3, BRK1, BSG, BTG1, BTG2, BZW2, C12orf57, C19orf53, C1QBP, C1orf174, CA1, CA2, CACYBP, CALM2, CALM3, CALR, CAMLG, CAMTA1, CAP1, CAPZB, CAST, CBX3, CCDC12, CCDC124, CCDC34, CCNA2, CCNB1, CCNB2, CCND3, CCNDBP1, CCNI, CCNL1, CCT2, CCT3, CCT4, CCT5, CCT6A, CCT7, CCT8, CD164, CD24, CD36, CD37, CD38, CD47, CD52, CD53, CD59, CD74, CD79A, CD79B, CD82, CD9, CDC20, CDC25B, CDC27, CDC42, CDCA4, CDK1, CDK13, CDK4, CDK6, CELF2, CENPF, CENPH, CENPK, CENPM, CENPU, CENPW, CENPX, CETN3, CFDP1, CHCHD1, CHCHD2, CHD9, CHMP4A, CHURC1, CIAO2A, CIB1, CIRBP, CISD2, CKS1B, CKS2, CLEC2D, CLPP, CLTC, CMAS, CMTM6, CMTM7, CNRIP1, COA1, COA4, COMMD6, COPS3, CORO1A, COX20, COX5A, COX5B, COX6A1, COX7B, COX8A, COXFA4, CPOX, CREG1, CRLS1, CSDE1, CSE1L, CTNNAL1, CWC15, CXCR4, CXXC5, CYB5A, CYBA, CYC1, CYCS, CYRIB, DAAM1, DAP3, DAZAP2, DBI, DCAF11, DCXR, DDT, DDX1, DDX17, DDX18, DDX21, DDX39A, DDX3X, DDX41, DDX5, DDX54, DECR1, DEK, DENND10, DGCR6L, DHFR, DKC1, DLD, DNAJA3, DNAJA4, DNAJC19, DNAJC7, DNAJC9, DNPH1, DPM2, DPY30, DRAP1, DSTN, DUT, E2F4, ECH1, ECHS1, ECI2, EDF1, EEF1B2, EEF1D, EEF1E1, EEF2, EI24, EIF2S1, EIF2S3, EIF3A, EIF3B, EIF3F, EIF3I, EIF4A2, EIF4E2, EIF4EBP1, EIF5, EIF5A, ELF1, ELOF1, EMC4, EMP3, ENO1, ENY2, EPCAM, EPOR, ERH, ERP29, ETFA, EVL, EXOSC8, FAM120A, FAM133B, FAM178B, FAM50A, FAU, FBXO7, FCGRT, FDPS, FECH, FEN1, FERMT3, FIS1, FKBP4, FKBP8, FLOT1, FOXP1, FSCN1, FTH1, FXN, FXYD5, GADD45GIP1, GAR1, GART, GATA1, GCLM, GCSH, GDI2, GFI1B, GFUS, GGNBP2, GLO1, GLRX, GLRX5, GLUL, GMFG, GMNN, GMPS, GNAQ, GNL3, GPATCH4, GPBP1, GPS1, GPSM3, GRHPR, GSPT1, GTF2A2, GTF2H5, GTF2I, GUK1, GYPA, GYPC, H1-10, H1-2, H1-3, H2AC6, H2AZ1, H3-3B, H4C3, HACD3, HAGH, HAT1, HBA1, HBA2, HBB, HBD, HBM, HBQ1, HBS1L, HCLS1, HCST, HEBP1, HEMGN, HERPUD1, HES6, HIGD1A, HIGD2A, HIKESHI, HINT2, HLA-A, HLA-B, HLA-C, HLA-DMA, HLA-DPA1, HLA-DPB1, HLA-DQB1, HLA-DRA, HLA-DRB1, HLA-DRB5, HLA-E, HMBS, HMGA1, HMGB1, HMGB2, HMGB3, HMGN1, HMGN5, HMGXB4, HNRNPAB, HNRNPDL, HNRNPF, HNRNPH1, HNRNPR, HPF1, HPRT1, HSD17B11, HSF1, HSP90AA1, HSP90AB1, HSP90B1, HSPA8, HSPA9, HSPB1, HSPBP1, HSPD1, HSPE1, HTATSF1, HTRA2, IDH2, IFI16, IFITM2, IFRD2, IFT25, IGLL1, IK, ILF2, IMPDH2, ISCA1, ISOC1, ISOC2, ITGB1BP1, ITM2B, ITM2C, ITPA, JADE1, JPT1, JTB, JUND, KARS1, KAT8, KCNH2, KHDRBS1, KLF1, KLF3, KLF6, KMT2E, KTN1, KXD1, LAGE3, LAMTOR1, LAMTOR4, LAP3, LAPTM4A, LAPTM5, LARS1, LAT2, LIMD2, LMAN2, LMNA, LMO2, LRRC59, LRRFIP1, LSM14A, LSM4, LSM5, LSM6, LSM8, LSP1, LUC7L3, LXN, LYAR, LYL1, LYZ, MACROH2A1, MALSU1, MAP1LC3B, MAPK1IP1L, MBNL1, MBOAT2, MCM3, MCM4, MCM5, MCM6, MCM7, MCRIP2, MDH2, MDM4, MEA1, MED25, METAP2, METTL26, METTL5, MGST3, MICOS10, MICOS13, MIMS2, MINPP1, MIS18A, MIS18BP1, MIX23, MKI67, MLLT3, MLST8, MMADHC, MME, MOB1A, MOB4, MORF4L1, MORF4L2, MPC2, MPDU1, MPHOSPH8, MPO, MPST, MRPL11, MRPL12, MRPL13, MRPL14, MRPL15, MRPL19, MRPL2, MRPL21, MRPL22, MRPL27, MRPL28, MRPL3, MRPL32, MRPL33, MRPL37, MRPL42, MRPL43, MRPL50, MRPL51, MRPL55, MRPS10, MRPS15, MRPS16, MRPS18C, MRPS28, MRPS33, MRPS34, MRPS6, MRPS9, MRTO4, MSH2, MSI2, MT-ATP6, MT-CO1, MT-CO2, MT-ND2, MT-ND3, MT-ND4, MT-ND4L, MTF2, MTPN, MTX1, MYBL2, MYC, MYDGF, MYL12A, MYL4, MYL6B, MZB1, N4BP2L2, NAA20, NAA50, NAE1, NAP1L1, NARF, NCF1, NCOA4, NCOR1, NDFIP1, NDUFA2, NDUFA5, NDUFA6, NDUFA8, NDUFA9, NDUFAB1, NDUFAF3, NDUFAF8, NDUFB1, NDUFB10, NDUFB11, NDUFB6, NDUFB9, NDUFC1, NDUFC2, NDUFS3, NDUFS5, NDUFS6, NDUFS7, NDUFS8, NDUFV1, NDUFV2, NECAP2, NEDD8, NENF, NFIA, NGLY1, NHP2, NIBAN3, NME1, NME4, NMNAT3, NOLC1, NOP10, NOP16, NOP53, NOP58, NOSIP, NPC2, NPM1, NPM3, NRDC, NSMCE1, NUBP2, NUCKS1, NUCLEOLIN, NUDC, NUDT1, NUP37, NUSAP1, NUTF2, OAT, ORC4, P4HB, PA2G4, PABPC4, PAFAH1B3, PAICS, PAIP1, PAIP2, PAK1IP1, PARK7, PARP1, PARVB, PBK, PCCB, PCDH9, PCLAF, PCNA, PDAP1, PDHA1, PDIA3, PEBP1, PET100, PFDN1, PFDN2, PFDN6, PFN1, PGLS, PGP, PHB1, PHB2, PHPT1, PICALM, PIN1, PIN4, PIP4K2A, PITHD1, PKLR, PKM, PLAC8, PLEKHJ1, PLIN2, PNISR, PNRC1, POLD2, POLDIP2, POLE2, POLE3, POLR2E, POLR2F, POLR2I, POLR2L, POLR3K, POMP, PPA1, PPA2, PPAN, PPDPF, PPIA, PPIB, PPIF, PPIL3, PPIP5K2, PPM1G, PPP1CA, PRC1, PRDX2, PRDX3, PRDX4, PRDX5, PRDX6, PRELID1, PRIM1, PRMT1, PRPF31, PRPF38B, PRRC2C, PSAP, PSIP1, PSMA3, PSMA4, PSMA7, PSMB1, PSMB2, PSMB3, PSMB5, PSMB6, PSMB8, PSMB9, PSMC2, PSMC3, PSMC4, PSMC5, PSMD2, PSMD3, PSMD7, PSME3, PSMF1, PSMG1, PTGES3, PTMS, PTP4A2, PTPRC, PTTG1, PWP1, PYCARD, QRSL1, RAB10, RAB5C, RAB7A, RABAC1, RABL6, RAC2, RAD21, RAD23A, RAD23B, RALY, RAN, RANBP1, RAP1A, RASGRP2, RBBP7, RBM25, RBM3, RBM39, RBM42, RBX1, RCL1, RCSD1, RER1, REXO2, RFC4, RFESD, RGS10, RHAG, RHEB, RHOA, RHOH, RIF1, RILP, RNASET2, RNF130, RNF181, RNF5, RNF7, RNPS1, ROCK1, ROGDI, RPA2, RPA3, RPF2, RPIA, RPL14, RPL22L1, RPL24, RPL29, RPL34, RPL36AL, RPL39, RPL4, RPL5, RPL6, RPL7A, RPL8, RPLP0, RPN1, RPN2, RPS10, RPS12, RPS13, RPS17, RPS18, RPS19BP1, RPS2, RPS3, RPS5, RPS6, RPS9, RPSA, RRM1, RSL1D1, RSRP1, RSU1, RTF1, RUVBL2, S100A4, S100A6, S100A8, S100A9, S1PR4, SAR1A, SARAF, SAT1, SBDS, SCAF11, SCCPDH, SCOC, SDHA, SDHAF3, SEC11A, SEC61B, SEC61G, SEC62, SELENOF, SELENOH, SELENOT, SEM1, SEPTIN6, SEPTIN9, SERBP1, SERPINB1, SF3B1, SF3B2, SF3B5, SFPQ, SFT2D1, SFXN4, SH3BGRL3, SIVA1, SLBP, SLC25A37, SLC25A39, SLC29A1, SLC2A4RG, SLC38A5, SLC39A3, SLC3A2, SLC43A3, SLIRP, SLTM, SMARCA5, SMC2, SMC4, SMIM1, SMIM26, SMIM30, SMS, SNCA, SNRNP40, SNRPB, SNRPB2, SNRPC, SNRPD1, SNRPD2, SNRPG, SNU13, SNX6, SOD1, SOX4, SPCS2, SPI1, SPTSSA, SRGN, SRI, SRM, SRP72, SRP9, SRSF1, SRSF10, SRSF2, SRSF3, SRSF4, SRSF5, SRSF7, SSB, SSBP1, SSBP2, SSR2, SSR3, STAU1, STIP1, STK25, STMN1, STMP1, STOML2, STRADB, STUB1, STX7, SUCLG1, SUGT1, SUMO1, SUPT16H, SURF4, SVIP, SYK, SYNGR1, SYPL1, TAF7, TAF9, TARS1, TAX1BP1, TBCA, TCF4, TCL1A, TCP1, TDG, TESC, TFAM, TFDP1, TFDP2, TFR2, TFRC, TGS1, THOC2, THOC3, THOC6, THOC7, THYN1, TIMCC, TIMM10, TIMM13, TIMM17A, TIMM22, TIMM44, TIMM50, TIMM8B, TK1, TKT, TLCD4, TLE4, TLE5, TM7SF3, TMBIM4, TMBIM6, TMEM11, TMEM123, TMEM126B, TMEM14A, TMEM14B, TMEM14C, TMEM167A, TMEM243, TMEM59, TMPO, TMSB10, TMSB4X, TNRC6B, TOMM22, TOP2B, TPGS2, TPM1, TPRKB, TPT1, TRA2B, TRABD, TRAM1, TRAP1, TRAPPC2L, TRAPPC3, TRIAP1, TRIR, TRMT10C, TRMT112, TSC22D1, TSPAN13, TSPAN17, TTC3, TTLL12, TUBA1A, TUBA1B, TUBA1C, TUBB, TUBB4B, TUBG1, TUFM, TXN, TXN2, TXNDC17, TXNDC9, TXNIP, TXNL1, TXNL4A, TXNRD1, TYMS, U2SURP, UBAC1, UBC, UBE2B, UBE2C, UBE2D3, UBE2J1, UBE2L3, UBE2N, UBE2T, UBE3A, UBL5, UBXN1, UCP2, UPF2, UQCC2, UQCC3, UQCR10, UQCRC1, UQCRC2, UQCRQ, UROD, UROS, USP14, UTP11, VAMP2, VAMP8, VBP1, VCP, VDAC1, VDAC3, VIM, VPREB1, VPREB3, VPS26A, VPS29, VPS4A, VRK1, VTI1B, WASF2, WBP11, WDR1, WDR18, WDR74, XBP1, XRCC5, XRCC6, YBX1, YBX3, YPEL5, YWHAE, YWHAG, YWHAH, YWHAQ, ZCCHC7, ZCRB1, ZDHHC12, ZEB2, ZFP36L2, ZMAT2, ZNF593, ZNF706, ZNHIT1, ZNRD2, ZWINT

Column: mmc7.xlsx-Pro_Myelocytes-Unnamed_0
Caption: Table E6
Genes (671): ABRACL, ACADVL, ACTR2, AIF1, ALKBH7, AMD1, ANAPC16, ANAPC5, ANKRD12, ANP32A, ANXA1, AP1S2, AP2M1, AP2S1, ARF6, ARGLU1, ARHGDIA, ARID4B, ARL6IP4, ARPC3, ARPC5, ATF4, ATP1B3, ATP5F1A, ATP5F1B, ATP5F1C, ATP5F1D, ATP5F1E, ATP5IF1, ATP5MC1, ATP5MC2, ATP5MC3, ATP5ME, ATP5MJ, ATP5MK, ATP5PD, ATP5PO, ATP6V1F, ATP6V1G1, ATRX, AURKAIP1, AZU1, B2M, BCL7A, BCLAF1, BEX3, BLOC1S1, BNIP2, BRD4, BRK1, BTF3L4, BTG1, BTG2, BUD31, C11orf58, C1QBP, CALM1, CALM2, CALM3, CALR, CANX, CAPZB, CARHSP1, CAT, CCDC112, CCDC12, CCND3, CCNDBP1, CCNG1, CCNI, CCNL1, CCT2, CCT3, CCT5, CCT6A, CCT7, CD164, CD24, CD37, CD38, CD47, CD52, CD53, CD74, CD79A, CD79B, CD9, CD99, CDC25B, CDC37, CDK13, CHMP1B, CHMP4A, CIAO2A, CIRBP, CLEC11A, CLEC2D, CMTM6, CMTM7, CNBP, CNIH1, CNOT7, COMMD6, COPE, COPS9, COX7A2L, COX7B, CSDE1, CST7, CSTA, CTSG, CWC15, CXCR4, CXXC5, CYBA, CYCS, DCK, DDT, DDX1, DDX18, DDX46, DDX5, DDX54, DDX6, DEFA4, DEK, DKC1, DNAJB6, DNAJC19, DNAJC7, DRAP1, ECH1, EEF1B2, EEF1D, EEF2, EID1, EIF1AX, EIF1B, EIF2A, EIF2S3, EIF3A, EIF3D, EIF3F, EIF3G, EIF3H, EIF3I, EIF3J, EIF4B, EIF4H, EIF5, EIF5A, EIF5B, ELANE, ELAVL1, ELF1, ELOB, ELOC, ENO1, EPC1, ERGIC3, ERH, ERP29, ETFB, EVL, EZR, FAM133B, FBL, FDPS, FIS1, FKBP1A, FKBP8, FOS, FOXP1, FTH1, FTL, FUS, FXYD5, GABARAPL2, GADD45GIP1, GAPDH, GDI2, GLRX5, GLUL, GMFG, GPSM3, GPX4, GRHPR, GSTK1, GSTO1, GSTP1, GTF2A2, GTF2I, GTF3A, GUK1, H1-10, H1-2, H2AZ1, H3-3A, H3-3B, H4C3, HBB, HCLS1, HCST, HLA-A, HLA-B, HLA-C, HLA-DMA, HLA-DPA1, HLA-DPB1, HLA-DQB1, HLA-DRA, HLA-DRB1, HLA-DRB5, HLA-E, HMGA1, HMGB1, HMGN2, HNRNPA0, HNRNPA1, HNRNPDL, HNRNPK, HNRNPM, HNRNPR, HNRNPU, HP1BP3, HSBP1, HSP90AA1, HSP90B1, HSPA8, HSPB1, HSPE1, IAH1, IFI16, IGBP1, IGLL1, IK, IKZF1, ILF2, IMP3, IMPDH2, IRF2BP2, ISCU, JAK1, JTB, KLHDC3, KMT2E, KPNB1, KRT10, KRTCAP2, LAMTOR1, LAMTOR4, LAMTOR5, LAPTM4A, LAPTM5, LARS1, LAT2, LCP1, LGALS1, LGALS9, LIMD2, LSM14A, LSM3, LSM5, LST1, LTAP1, LUC7L3, LYL1, LYPLA1, LYZ, MAF1, MAP1LC3B, MARCKSL1, MAT2A, MBNL1, MDH2, MDM4, MED4, MEF2C, METAP2, MGST1, MICOS10, MIF, MME, MNDA, MPC2, MPO, MPST, MRFAP1, MRPL12, MRPL20, MRPL23, MRPL33, MRPL51, MRPL52, MRPL57, MRPS15, MRPS18C, MRPS26, MRPS34, MRPS6, MS4A3, MSI2, MT-ATP6, MT-CO2, MT-CYB, MT-ND2, MT-ND3, MT-ND4L, MTDH, MTIF3, MYL12A, MZB1, MZT2A, N4BP2L2, NAA38, NAP1L4, NARF, NCF1, NCOR1, NDUFA1, NDUFA11, NDUFA13, NDUFA5, NDUFAF3, NDUFAF8, NDUFB1, NDUFB2, NDUFB3, NDUFB4, NDUFB6, NDUFB8, NDUFB9, NDUFS3, NDUFS5, NDUFS6, NDUFS7, NDUFS8, NFKBIA, NHP2, NIBAN3, NICOL1, NKG7, NKTR, NMI, NOL7, NOP53, NOP56, NOSIP, NPC2, NSMCE1, NUCB2, NUCKS1, NUCLEOLIN, NUDC, NUDT5, NUTF2, OCIAD1, OCIAD2, OLA1, OST4, OXA1L, P4HB, PA2G4, PABPC1, PAPOLA, PARK7, PARP1, PCBP1, PCBP2, PCDH9, PCLAF, PCM1, PCMT1, PDAP1, PDCD4, PDCD6, PDIA3, PDIA6, PEBP1, PFDN2, PFDN5, PHB1, PHB2, PHIP, PIN1, PKM, PLAC8, PNISR, PNN, PNRC1, PNRC2, POLR2G, POLR2I, POLR2J, POLR2K, POLR2L, PPDPF, PPM1G, PPP1CB, PPP1R2, PPP4C, PRDX1, PRDX2, PRDX3, PRDX5, PRPF38B, PRPF40A, PRRC2C, PRSS57, PRTN3, PSAP, PSIP1, PSMA1, PSMA3, PSMA5, PSMA7, PSMB1, PSMB6, PSMB7, PSMB8, PSMB9, PSMC1, PSMD7, PSMD8, PSME1, PTPRC, PYCARD, QRSL1, RAB11A, RAB32, RAB5C, RAB7A, RABAC1, RACK1, RAN, RAP1B, RBBP4, RBBP7, RBIS, RBM17, RBM3, RBM39, RCN2, RCSD1, RETN, REXO2, RHEB, RHOA, RNASE2, RNASEH2B, RNASEH2C, RNPS1, ROCK1, ROMO1, RPA3, RPAIN, RPIA, RPL12, RPL13, RPL14, RPL15, RPL18A, RPL21, RPL22, RPL22L1, RPL23, RPL27A, RPL28, RPL32, RPL34, RPL35, RPL35A, RPL36, RPL36A, RPL37A, RPL38, RPL39, RPL4, RPL41, RPL5, RPL7, RPL7A, RPL9, RPLP1, RPLP2, RPS13, RPS14, RPS15, RPS18, RPS19, RPS19BP1, RPS20, RPS21, RPS23, RPS24, RPS26, RPS28, RPS29, RPS3A, RRP7A, RSL1D1, RSRC2, RSRP1, RTF2, RTN4, RTRAF, RWDD1, S100A4, S100A8, S100A9, S1PR4, SAP18, SARAF, SAT1, SDCBP, SDHA, SEC11A, SEC61B, SEC61G, SELENOH, SELENOK, SEM1, SEPTIN6, SEPTIN9, SERF2, SERP1, SERPINB1, SF1, SF3B2, SLBP, SLC25A3, SLC25A39, SLC25A6, SLTM, SMARCA4, SMARCB1, SMC3, SMC4, SMCHD1, SMDT1, SMIM24, SMS, SNRNP70, SNRPD1, SNRPE, SNRPF, SNRPG, SNRPN, SNU13, SNX2, SNX3, SOD1, SON, SOX4, SPCS1, SPCS2, SPINT2, SRGN, SRI, SRP14, SRP19, SRP9, SRRM2, SRSF10, SRSF11, SRSF2, SRSF3, SRSF5, SSB, SSBP2, SSR4, STMN1, STOML2, STX7, SUCLG1, SUMO1, SUMO2, SUMO3, SUPT4H1, SYF2, SYK, SYPL1, TAF9, TAGLN2, TBCA, TCF25, TCF4, TCL1A, TCP1, TFDP2, THRAP3, TKT, TLE5, TMBIM4, TMBIM6, TMCO1, TMEM123, TMEM14B, TMEM14C, TMEM165, TMEM230, TMEM243, TMEM256, TMEM258, TMPO, TMSB4X, TNFSF13B, TOMM22, TOP1, TPM3, TPR, TPT1, TRA2B, TRABD, TRAM1, TRMT112, TSPO, TUBA1A, TUBA1B, TUBB, TXN, TXN2, TXNIP, TXNL1, TXNL4A, TYROBP, U2SURP, UBA52, UBB, UBC, UBE2B, UBE2D2, UBE2D3, UBE2E3, UBE2I, UBE2N, UBE3A, UBXN1, UCP2, UGP2, UQCR11, UQCRB, UQCRC1, UQCRC2, UQCRH, UQCRQ, UROD, USP15, UXT, VAMP2, VAMP8, VAPA, VBP1, VDAC1, VDAC3, VPREB1, VPREB3, WASF2, WDR83OS, WSB1, XBP1, XRN2, YBX3, YPEL5, YWHAB, YWHAE, YWHAQ, ZCCHC7, ZNF428, ZNF706, ZRANB2

Column: mmc7.xlsx-CLP-Unnamed_0
Caption: Table E6
Genes (760): ABHD3, ACADVL, ACTB, ACTG1, ACTL6A, ACYP1, ADA, ADD3, ADH5, ADRM1, AGO2, AKAP12, AKIRIN1, AKR1A1, AKR1B1, ANAPC11, ANKRD10, ANKRD44, ANP32B, ANP32E, API5, APIP, APLP2, APOLD1, APPL1, ARF1, ARF5, ARF6, ARFGAP2, ARGLU1, ARHGAP30, ARHGAP4, ARHGDIA, ARHGDIB, ARID1A, ARID1B, ARL6IP1, ARL6IP4, ARLN, ARMH1, ARPC2, ARPC5, ARPP19, ARPP21, ASF1B, ASPM, ASPSCR1, ATAD2, ATAD5, ATF4, ATP1B3, ATP5F1C, ATP5IF1, ATP5MC1, ATP5ME, ATP5PB, ATP5PD, ATP5PO, ATRX, ATXN10, AURKB, BAG1, BANF1, BARD1, BAX, BAZ1B, BBLN, BCAS4, BCL11A, BCL7A, BCLAF1, BDP1, BRD2, BRD4, BRD7, BUD13, C12orf57, C12orf75, C15orf40, C1QBP, C21orf58, CALCOCO2, CALHM6, CALM1, CALM2, CALM3, CALR, CAMLG, CAND1, CANX, CARHSP1, CBX5, CCDC12, CCDC14, CCDC85B, CCM2, CCNB2, CCND3, CCNI, CCNL1, CCT3, CCT5, CD19, CD24, CD37, CD47, CD48, CD53, CD79A, CD9, CD99, CDC20, CDC25B, CDC40, CDC42, CDC42SE2, CDCA7, CDCA7L, CDCA8, CDK1, CDK13, CDK2AP2, CDK5RAP3, CDK6, CDKN1B, CDKN2C, CDKN3, CDT1, CELF1, CENPA, CENPE, CENPF, CENPM, CENPX, CEP152, CEP350, CEP57, CFL1, CHAF1A, CHCHD7, CHRAC1, CHURC1, CIAO2B, CIB1, CKAP2, CKLF, CKS1B, CKS2, CLEC2D, CLIC1, CLK1, CLK3, CLTA, CMTM7, CMTM8, CNBP, CNOT2, CNOT7, COA3, COA8, COPB1, COPS3, COPS4, CORO1A, COX6A1, COX8A, CRIP1, CSDE1, CTCF, CTNNBIP1, CTNNBL1, CTSS, CYB561A3, DARS1, DAZAP2, DBNL, DCP2, DDA1, DDX17, DDX18, DDX21, DDX24, DDX39A, DDX3X, DDX5, DDX54, DEK, DENR, DHFR, DHPS, DHX9, DLGAP5, DMAC1, DNAJB1, DNAJC2, DNAJC8, DNMT1, DNTT, DUSP1, DUT, EBF1, EDF1, EEF1B2, EIF1AX, EIF3A, EIF4A3, EIF5, EIF5A, ELAVL1, ELF1, EMP3, EPB41, EPC1, ERG, ERGIC1, ERP29, ESD, ETFA, ETS2, EVL, EWSR1, EZH2, EZR, FAM107B, FAM111A, FAM133B, FAM3C, FBXO5, FHIT, FIS1, FKBP8, FLOT1, FOXM1, FOXN3, FOXP1, FRG1, FUS, FXR1, G3BP1, GADD45GIP1, GAPDH, GBP4, GCC2, GGNBP2, GINS2, GLO1, GLRX5, GMFG, GMNN, GNAI2, GNB2, GOLGA4, GOLGA7, GRB2, GRSF1, GSTP1, H1-10, H1-2, H2AX, H2AZ1, H2AZ2, H3-3A, H4C3, HADH, HBB, HCLS1, HCST, HDAC1, HDAC5, HELLS, HINT1, HLA-DMA, HLA-DPB1, HLA-DQB1, HLA-DRA, HLA-DRB1, HLA-DRB5, HMCES, HMGB1, HMGB2, HMGB3, HMGN1, HMGN2, HMGN3, HMGXB4, HNRNPA0, HNRNPA1, HNRNPA3, HNRNPDL, HNRNPF, HNRNPH3, HNRNPK, HNRNPR, HNRNPU, HPS4, HSP90AB1, HSP90B1, HSPA5, HSPA8, HSPB1, IAH1, ID3, IER2, IFI16, IFITM2, IGBP1, IGLL1, IKZF1, ILF3, ILKAP, IMPDH2, IQGAP1, IQGAP2, ISCA2, ISY1, ITGB3BP, JKAMP, KHDRBS1, KIF20B, KLF6, KLHL24, KMT2E, KMT5A, KPNA2, KPNB1, KTN1, LAMTOR1, LAPTM5, LARS1, LAT2, LCN6, LCP1, LDHA, LEF1, LITAF, LMNB1, LMO4, LONP2, LRRFIP1, LSM14A, LSM6, LST1, LTAP1, LTB, LUC7L2, LUC7L3, LYN, LYZ, MACF1, MACROH2A1, MAD2L1, MAD2L2, MAGED1, MAP1LC3B, MAP7D1, MARCHF7, MAZ, MBD4, MBNL1, MCM2, MCM3, MCM7, MDH1, MDM2, MDM4, MED4, MEF2A, MEF2C, METTL9, MFF, MGMT, MIS18BP1, MKI67, MLF2, MLXIP, MME, MORF4L1, MPC1, MPC2, MPHOSPH9, MPP1, MRPL11, MRPL20, MRPL23, MRPL52, MRPS26, MRPS34, MRPS7, MSI2, MT1X, MTDH, MTF2, MTIF3, MXD3, MYB, MYBL2, MYH9, MYL6B, MZB1, MZT2A, MZT2B, N4BP2L2, NAP1L1, NAP1L4, NCBP2, NCF1, NCOA4, NCOR1, NDUFA13, NDUFAB1, NDUFAF8, NDUFB7, NDUFS5, NDUFS8, NHP2, NIBAN3, NINJ1, NIPBL, NIPSNAP3A, NKTR, NMT1, NOL7, NONO, NOP10, NOP56, NPC2, NSMCE1, NUCKS1, NUCLEOLIN, NUDC, NUDCD2, NUF2, NUSAP1, ODC1, OST4, P4HB, PAG1, PAIP2, PARP1, PAXX, PBRM1, PCBP2, PCDH9, PCLAF, PCM1, PCMT1, PCNA, PDCD10, PDCL, PDLIM1, PECAM1, PET100, PFDN4, PFN1, PGAM1, PGK1, PHACTR4, PHAX, PHF14, PHGDH, PHIP, PHPT1, PIK3AP1, PIK3CD, PIM3, PIN1, PITHD1, PKM, PMPCB, PNKP, PNN, PNRC2, POLE3, POLE4, POLR2B, POLR2E, POLR2J, PPCS, PPIA, PPIH, PPM1G, PPP1CA, PPP1R12A, PPP1R18, PPP2R3C, PPP3CC, PPP4R2, PQBP1, PRDX2, PRDX5, PRKAR1A, PRKCB, PRKX, PRPF19, PRPF38A, PRPF38B, PRPF8, PSIP1, PSMA3, PSMA6, PSMA7, PSMB10, PSMB8, PSMB9, PSMD14, PSMD7, PSMD9, PSME1, PSPC1, PTMA, PTPN2, PTPRC, PTPRE, PTTG1, PWP1, PXMP2, PYCARD, QRSL1, RAD21, RAG2, RANBP1, RAP1A, RAP1B, RASD1, RASGRP2, RBBP6, RBBP7, RBCK1, RBM23, RBM4, RBM6, RBMX, RCSD1, RDX, RERE, REXO2, RFC2, RFC5, RFK, RHEB, RHOA, RHOG, RIPOR2, RMI2, RNASEH2B, RNF115, RNF181, ROMO1, RPA1, RPA3, RPL12, RPL13, RPL18A, RPL21, RPL26L1, RPL35, RPL36, RPL36A, RPL37A, RPL38, RPL39, RPL39L, RPL5, RPL7, RPL8, RPL9, RPN2, RPS12, RPS17, RPS18, RPS19, RPS19BP1, RPS27, RPS27L, RPS3, RPS6, RRM1, RRM2, RRP7A, RSL1D1, RSRC2, RTRAF, S100A6, S100A9, S1PR4, SAC3D1, SAT1, SATB1, SDCBP, SDHA, SEC11A, SEC63, SELENOK, SEPTIN9, SERPINB1, SF1, SF3B4, SF3B5, SFR1, SFT2D1, SGO1, SGO2, SH3GLB1, SH3KBP1, SHISA5, SIAH2, SIVA1, SLC25A5, SLC25A6, SLC35E3, SLC38A1, SLTM, SMAP1, SMARCA5, SMARCB1, SMARCC1, SMC1A, SMC2, SMC3, SMC4, SMCO4, SMG1, SNRNP25, SNRPA, SNRPA1, SNRPB, SNRPE, SNX2, SOCS2, SOD2, SPCS1, SPCS2, SPCS3, SPINT2, SPSB3, SREK1, SRGN, SRI, SRP14, SRP19, SRRM1, SRRM2, SRSF10, SRSF11, SRSF2, SRSF3, SSB, SSBP2, SSNA1, SSR1, SSR4, SSRP1, SSU72, STMN1, STUB1, STX10, STX7, STXBP2, SUMO2, SUSD3, TAF15, TAF1D, TAF7, TAGLN2, TALDO1, TAP1, TBCB, TCF19, TCF4, TCL1A, TEX30, TFAM, TFDP2, TGOLN2, TIAL1, TIFA, TIMM8B, TKT, TLE4, TM2D1, TMA7, TMBIM6, TMCO1, TMED2, TMEM147, TMEM14B, TMEM245, TMEM258, TMPO, TMSB4X, TNRC6B, TOMM22, TOP2A, TOP2B, TPM3, TPM4, TPX2, TRA2B, TRAM1, TRIM13, TROAP, TSC22D3, TSPO, TSPYL1, TSTD1, TUBA1A, TUBA1B, TUBB, TUBB4B, TXNIP, TYMS, UBB, UBC, UBE2C, UBE2D2, UBE2J1, UBE2S, UBE2T, UBXN1, UBXN4, UFD1, UHRF1, UQCC2, UQCR10, UQCR11, UQCRH, USP1, USP10, VAMP2, VDAC1, VIM, VPREB1, VPREB3, VPS26B, VPS35, VPS36, WAC, WSB1, XBP1, XPA, YEATS4, YTHDF2, YWHAZ, ZBED11, ZC3H15, ZCCHC7, ZCRB1, ZEB2, ZFAND5, ZFP36, ZFP36L1, ZFP36L2, ZMAT2, ZNF22, ZNF672, ZNF706, ZNF714, ZNF721, ZRANB2, ZWINT
